Source: Rummagene, which extracts columns of genes from supplementary tables. Genes are given as human symbols even where the study used another organism, and not in the table's order.

Genes (5): CDK5RAP1, POLR3G, NUCLEOLIN, C4A, MIEN1
Column: fchem-13-1479763.nxml-TABLE_5-Cluster

Genes (6): CDK5RAP1, MIEN1, NUCLEOLIN, GAL, C4A, POLR3G
Column: DataSheet1.pdf-14-Unnamed_1

Paper: PMC11865752
